Paper: PMC8724010 (part 2 of 2)
Source: Rummagene, which extracts columns of genes from supplementary tables. Genes are given as human symbols even where the study used another organism, and not in the table's order.

Column: 41388_2021_2039_MOESM4_ESM.xls-exclusive_list-PC-3
Caption: (ASPC) and 1384 genes in PC-3 (AIPC). Menin TSS targets are listed in Table **S8**  Table S8
Genes (1446): EI24, ADGRF1, DGKZ, EGFR, ABCC10, HGH1, ZCCHC24, H2BC12, ST6GAL1, FNDC8, ABCA1, PSPC1, THTPA, WDR89, ANXA3, FAAP20, CUTC, ATPAF1, BCAR3, FAM168A, SOX6, PPDPF, SNRNP35, ZNF432, ZNF724, CD59, H2BC3, C1orf159, PCDHAC1, IRGQ, ZFYVE1, DYSF, C5orf46, IGFBP1, HECTD3, PDGFB, TTLL6, ZNF442, NELFE, CUX1, COL6A1, PIK3R2, ILF2, ZNF776, KLF10, NFATC2, SLC31A2, ADRB2, MAML2, SYTL1, PID1, PTK7, VSTM5, CALM3, TWIST1, ZNF526, RIN3, SNUPN, PACS2, HOXC8, R3HDM4, TAGLN2, ZNF804A, ANKS6, IFRD2, CLMP, LRATD1, WT1, GINS2, SHC3, ARHGAP18, ATG101, EVA1A, ZNF44, BEST3, TARS2, MYL12A, B4GALT3, PPT2, PABPC4L, CCDC9B, CREB5, ARHGEF10, LPCAT4, PSMD5, CCRL2, BAHD1, LYRM2, MXRA7, CCDC43, IZUMO4, MEF2C, HAS3, ADGRE5, DDX51, PRICKLE1, IFI44L, MAP1B, LIG1, SLC12A9, RABGEF1, KLHDC3, RIPPLY3, SOX9, ITPKA, KCNK15, CHN2, PKN1, MT2A, ADISSP, DCTN1, TMEM115, ZFHX4, PROCR, EXOC6B, PPM1F, TMC5, KAT6B, TGFB1, PLAC8, MCF2L2, DUSP28, CDC50B, XYLB, PBX2, RIOX1, H3C1, H2AC8, NAV2, APBB1, ZNF200, SERPINH1, PEAR1, FAXC, DNAJC14, COL13A1, ECHDC1, MCTP1, MUSK, SAMD9, ISL1, CHST15, SPC25, LIPH, UBALD2, STON1, EML6, ARHGAP35, CDK2, MLF1, IFIT3, GALNT6, EPHA5, CSNK2A3, PXDC1, CIART, TRAM2, ZNF331, TP53RK, YIPF3, EML3, VEGFC, RPP40, UCP2, GNG2, WIPI1, CAMLG, PRKACA, NHLRC1, FOXN3, FRAT1, MRPS11, USP17L30, LAMP3, CHAMP1, ATP6V0A2, KIAA0513, XKR8, GORAB, BNC2, JRKL, RAB3IP, DSC3, ZNF830, MRPL46, OAS1, MYL6, PBX4, BOLA3, P2RY2, PHKG2, PKIB, USP17L29, SAP130, PRMT1, GDNF, NOG, TIMM44, NUP205, ESPL1, PHETA1, RCAN3, DLL4, C3orf52, ETV4, SPA17, H3C6, HNMT, IGFBP4, APCDD1L, TCIRG1, ZNF438, UQCC1, OAS2, C19orf67, PLCB3, USP35, SP4, PWP1, TGFB2, BLOC1S1, SMAGP, PRRT1, CDH11, TUT1, TGFA, SLC3A2, INPP5A, PCDH18, ITGBL1, NOPCHAP1, RIOX2, VPS9D1, MEAK7, PRSS3, SCHIP1, CCNJL, WFDC3, GOLGA8A, ZNF785, LAMA4, SUSD3, SYT9, RAB8A, ABI3BP, SMIM3, CARD8, CBR1, SH3TC2, SERPINB1, OSBPL2, PAQR8, SMOX, CTSA, B4GALNT1, AKAP5, ZNF8, COMMD9, SMARCD1, STAC, C20orf96, ZFP2, ARL6IP4, EFR3B, DECR2, POU2F2, POU2F1, PRPF40B, NALCN, BRMS1, NGEF, ZSWIM4, KDM3A, COX7B2, SOX7, ATP13A1, DCAF4, CREG2, ZYX, LYST, SPAG4, APH1A, UGT8, LINGO2, TTLL5, MON1A, WASHC3, ZNF276, MECOM, LPAR1, TMEM185B, ACSF2, AHNAK2, RNGTT, LTBP3, OCEL1, TMEM219, DIS3, ZSCAN22, SQOR, CMPK2, TRPT1, CDC37, LZTS2, SLC39A14, H4C9, NRM, SNAP23, OSR1, CBFA2T2, AKIP1, LOXL2, ZNF365, COMMD7, HEATR3, METTL27, ZNF17, TRAIP, ARHGAP24, TINF2, CPED1, MICAL2, ZNF671, ITGB4, ZNF576, STXBP3, ITGB2, BTC, BBS7, PIBF1, CTTNBP2, PCED1B, PLEKHA6, MTO1, PRDM8, GNB5, NR2F1, DNAJC4, ANGPTL5, PIGO, PNP, SNX18, PDP1, MALL, EPSTI1, TFAP2C, PCED1A, NFKBIL1, KCTD18, NHP2, ZNF230, TCF3, DHX57, FGF1, CAMK2G, HOXD13, SEMA4B, KBTBD7, SWAP70, DEDD, LIAT1, EHBP1L1, RUFY3, TOM1L1, COPS7B, FLNC, TPM4, GLRB, RADIL, CHFR, ECE1, PYY, SATB1, TRAPPC1, ROCK2, IQCN, AIRIM, SERINC3, PDK1, FZD4, CIMIP6, NISCH, PCDHA12, SNX21, PTCH1, B4GAT1, DENND2A, RASSF8, AP2M1, RASA3, FOCAD, ZSCAN5A, GEM, CCDC82, CST3, NRXN3, CMAS, GSDMD, MEF2D, TMEM45A, IL18R1, PIF1, PPM1M, PPP1R18, ADRA1D, ZNF57, LIF, ODAD3, PNRC1, WDR5B, LMNA, FAM89B, ZNRD2, GNE, FGFR4, CASP8AP2, FRAS1, COX7C, S100A14, COL18A1, UTP6, AFAP1, RNF166, GSTK1, PKP1, SEMA6C, AIP, KHDRBS3, CDADC1, ONECUT2, TCP11L2, JPH2, CD44, RUNX1, CLDN11, PLEKHO1, CPQ, MATN2, COL6A2, PTPN2, COPS9, COX15, POLR1C, HDAC5, CHAC1, TMEM14A, INHBB, HIRIP3, KRT19, GPR35, IGFBP6, HELZ2, CNTROB, SORL1, CTDP1, SLIT2, PIK3C2A, DPY30, CCT6B, RNF123, SRA1, GSKIP, IFT25, DPYSL2, DAXX, PLCXD3, RBM45, POLR3B, JMJD7-PLA2G4B, PDE11A, BCO1, TRIM9, OSTN, LRRK1, PDCL3, FOXD4L4, MEX3A, DLGAP4, CAMTA1, MMP14, CPE, UST, PLCE1, NTAN1, ZKSCAN2, ZNF101, CCSER1, CDYL, SMIM29, TRAF6, MICALL2, MAP6D1, VWCE, SCN8A, CDKN2D, CAV1, ACIN1, SLC14A1, MTCL2, NEURL2, PTX3, KLHL5, ZBTB9, ADGRB3, LPIN2, ZNF766, BAK1, ADAT1, TMEM161A, CLIP2, CDK6, DDR1, WDR53, PPP1R37, IKZF2, TRPM4, CTU2, CSRNP3, TRIM38, MYADM, SPPL3, PTHLH, NPAS2, IL27RA, FEZ2, KANK1, ROM1, UFSP2, CATSPERE, SYDE1, IL10RB, KCTD21, RAD51B, KCTD8, TGFB3, RNPEPL1, IFT81, AREG, TMEM120B, HIVEP3, EHBP1, NPIPB4, PCOLCE, ZFYVE26, EDIL3, TMEM106C, PHLDA2, CLEC16A, RBM19, DDX60, RLN3, ELL3, KCTD14, GPR161, SSH3, COL12A1, ATF6B, ASTE1, NMNAT3, LPCAT1, ALKBH2, AP2A1, SYT14, TCAF2, CRBN, IRS2, GALNT13, SLC2A10, NUDT22, FBXW7, NES, IL17RC, ANKRD52, SPRYD4, SDHAF4, RTEL1, FAM107B, FAHD2B, PROKR1, AREL1, C6orf47, MIX23, TYW1B, ATP2B4, ZFAT, FN3K, LMO7, FAM107A, ECD, DUSP18, EPHA4, FZD5, ZNF555, ESRRG, INSR, SLC9A1, NALF1, PDLIM4, PGBD1, STARD13, RAB11FIP5, TM7SF3, WARS1, TIGAR, MCAM, INPP4B, CALR3, STXBP2, NSUN5, ZDHHC14, RRP36, PHC1, BTN2A1, KCTD10, LTBP1, NAGK, MYL6B, SLC26A2, GPR84, PIP4K2B, NME4, ADIRF, OAF, ZNF550, H2BC9, KIF3C, CD109, CD58, NRGN, FGF20, RNF20, TRPS1, TICAM2, LAMB3, DECR1, ACBD4, SRGAP3, KCNAB2, AP2A2, CPA6, PCDHB1, BSN, SPTSSB, SLC35D4, PLA2R1, KRTAP4-11, CAPN1, VEGFB, POLR1H, AACS, XYLT2, KCNK13, NCKAP5L, EIF4EBP3, CLIC1, DENND2B, FBN1, TMC7, RNF31, LDHD, SPATA25, PIGV, SLC8B1, ZNF700, OSBPL3, SEC14L1, APRT, ETV1, RILPL1, HDLBP, VPS8, XKR3, SVIL, GLIS1, GRAMD1C, ZNF675, PCYOX1, PCDHA4, CCND3, DCTD, FRMD8, ZNF763, PI4K2A, MRC2, C1RL, SERPINE2, NAGS, S1PR3, SLC4A9, POPDC3, SP140L, INAVA, MITF, GSDME, SPHK1, CSNK2A1, ASCC1, SNAPC2, ZNF805, ESD, NUP214, HEY1, ZNF74, DGKA, ANKMY1, SAMD9L, BBS2, BCAR1, FAM32A, PAPSS2, CHST2, MRPS17, VPS4B, PLB1, PCDHGB2, TBXAS1, NEK11, TFPI2, LAMB1, ARAP3, ZNF26, GPR39, TNFRSF11A, GNAI2, IFI35, TBR1, RMI2, SEMA7A, ERICH2, HRH1, BEST2, PACSIN3, S100A10, SCUBE3, ACVR1, PSEN1, MKX, GNA12, NPRL2, ACP1, PRKAG2, TGFBR3L, PKIG, NPHP4, ISG20L2, APOLD1, NPEPL1, CPVL, PARP11, SLC35E4, WNT7A, ICAM4, TLL1, RAD51D, ZNF16, TSLIG3C, ITM2C, DNPEP, GJA1, HROB, CCDC183, ADAMTSL3, ZNF846, ZNF225, CSRP2, TMTC4, FOXA2, BOLA1, CEP41, ELF1, FST, ABCD4, NPY1R, CRYM, CCDC38, TEX261, RFXAP, BIN3, C12orf75, SLC12A4, OS9, SP100, GLB1L, HUS1B, RGS17, ITPRIPL2, SAMD5, DLX2, NOL4L, HNRNPA1L2, DPP9, IL33R, PATZ1, IFIT1, WDR93, BCL11B, ZNF780A, H3C3, NECTIN2, EMP2, ALDH1A3, SLC25A29, PXDN, TM4SF19, RAB5B, COL3A1, PCSK9, RAPGEF1, ADORA2B, FCF1, LRRC47, DTNA, CLIP4, MVD, RNFT2, ZNF391, MGAT1, SORBS3, TMEM102, RPSA2, ZNF525, ZNF436, SMPD4, SEC24C, FGF11, AMN1, TRIM34, WDR55, SCYL1, MMP17, IL18, HPGD, COL8A1, TMTC1, AIG1, IRF3, LGALS3, JMJD7, TRAM1L1, OGFOD2, POLD4, DNASE2, RIPOR1, EMP1, IER3IP1, CD5, PLCD3, MTMR14, CCN5, TNFAIP8, THSD4, DNAAF9, FKBPL, CYB5R4, ZNF347, DNAJC11, MEA1, LACTB2, SETD4, CDH2, INPP1, SMYD5, FAM110A, NUP160, KRT81, INF2, H4C1, KANK2, CLDN14, ARID5B, INPP5E, MRPS7, ODAD2, ZNF256, HSDL1, NFYC, NRP2, PRR16, SYT1, TTC7A, C14orf39, USP17L28, SPARC, IAH1, LAMP1, PMP22, TPK1, TTLL3, GBP3, ENOSF1, ARK2C, USP17L22, GTF2IRD2B, BRD10, ESM1, LPIN3, PRCD, NABP2, BICRA, SH2D6, C8orf58, MPG, POC5, MLH3, FEM1A, ADAM19, CD33, FGFBP1, DENND3, NEFL, COL5A2, KDR, TTC3, CCDC159, ANXA1, ALKBH4, HCAR1, FERMT1, TNFSF13, MOB3C, ICAM1, APEH, OBSL1, BMS1, CRABP2, NTSR1, L3MBTL4, CDK10, FSCN1, RPL39L, TMEM9, TTYH2, AMPD3, OLFML2B, PATL1, PREB, SH3RF3, H4C16, TTC7B, ZNF112, WNT9A, XBP1, SUMO3, ERCC5, SLC35F6, UPP1, ZKSCAN4, REEP4, ZNF703, KRTAP2-1, SERPINB8, PIP4K2C, SHC4, MYEF2, RPL7L1, SLC25A30, RNF144A, ZNF730, ZNF836, POLR2C, AGR2, FSTL1, CNRIP1, EMC4, EPOR, PROB1, NPLOC4, PRKG1, ABLIM3, TTYH3, FAM20C, NHERF2, SHISA3, MMP24OS, MTFR1L, DEDD2, PDLIM2, TAF1C, FCRLB, PPIF, CARS1, CHRM3, TRIB2, ZNF605, GRK5, SRXN1, C14orf119, GSTP1, GLIS3, PKLR, FBXO31, CEP85L, SP6, HTRA1, SNX17, CAMKK1, PPP2R5D, EXPH5, SLC4A11, VOPP1, VARS2, PRELID2, MOB3A, EIF2B4, INO80E, HHIP, INHA, SRGN, KLF12, ROBO4, PRR15, PDIK1L, ERBB3, LLGL1, C19orf25, RNF125, BACE1, HTR2B, ZNF761, CYB561D2, PES1, GLIPR1, KLF4, ISOC2, FBN2, VPS39, PXN, ARHGAP17, MAB21L3, PPP1R12C, CYBRD1, SENP3, SLC45A4, B3GNT3, KRTAP1-1, PELO, SGMS2, ZNF417, ATP6V1E2, CFAP54, LIMS1, TMEM14C, LOX, CERK, PPP6R3, ALG9, MICAL1, KRTAP3-1, LDHA, PTPRD, RNF182, ITGB8, DPF3, GTPBP3, OSBP2, CD55, ZNF564, FILIP1L, LSM12, RARG, MAP1LC3B, FBXL7, ACP7, SKIC2, CHEK2, SLC66A2, HIF1AN, SLC35B2, INHBA, OSBPL7, NMNAT2, PRSS35, ANK3, CDC34, TSNARE1, NBL1, EVA1C, EIF3C, SLCO1B3, NOC4L, ERG28, ZNF563, LOXL3, LRRC37B, PPP2R5B, DHRS7B, SEMA3A, SH2B3, STON1-GTF2A1L, RNF225, HDAC9, PLEKHA2, CHLSN, SLC26A5, ADPRH, RABL2B, ANXA6, GPR3, IDH3B, ELAVL2, ZBTB46, PSRC1, SLC4A8, FOXP4, BLID, ZNF878, C19orf44, ZNF611, KRTAP4-7, RHOQ, VPS16, FGF5, LAMTOR3, ZNF581, RGL2, CCDC106, PIGC, MX1, MORN2, COMMD5, TMSB10, LRFN4, CFLAR, VGLL4, MZB1, FZD8, TRIM58, CALCOCO2, WNK4, APOL6, ZNF783, HERC6, PLCXD2, HUS1, NBPF15, TEX30, CSK, RALB, CHD9, PARVA, ZNF420, STK16, KIAA0040, RPA3, ZNF341, GGA3, SH3BGR, PRR7, RASSF5, FUCA2, KRTAP4-9, TMEM205, DNAAF10, TMEM92, POLR3A, PCDHGA4, ZNF629, HLA-A, PLCG1, MERTK, ELMOD2, DHH, TMEM255B, USP17L13, PSME2, GBX2, LRP8, GBA1, ARHGEF3, USP49, STK10, PPP6R1, SPATA12, CEP162, DNPH1, EPB41L3, MYPOP, JCAD, GPR87, WNT5A, CNIH3, TCF12, CSPP1, ZNF141, PCDH9, TTLL4, TMCC3, ALDH5A1, NTN4, DNAAF1, HEBP1, SLC61A1, DYNLT1, PIN1, GGCX, MGAT5, PDGFD, ALKBH3, SPAG1, TPCN1, CMIP, BNIP1, ZNF385D, SLC25A20, DAB2, TCF4, PLBD2, AHRR, PRKCSH, KRI1, MRGBP, CELF1, F3, NSFL1C, FMN2, MTA1, ADIPOR1, TMEM154, OTOS, OAS3, SLC46A3, RHBDF2, ATP6V1G2, CRTC1, ARHGAP31, ZNF324, BCL3, ZDHHC13, INSYN2B, ITCH, HPCAL1, TJAP1, KCNMB3, TTC39C, C6orf141, ZBED8L, SLC35A1, SNRNP70, LHFPL6, NIPAL4, DOCK9, AMIGO2, PMEL, SIDT1, ZNF625, S100A16, L3MBTL1, TNFRSF14, NIM1K, ARRDC2, ATXN7L3B, ZNF440, UBE3B, GPR4, COTL1, ASIC1, LXN, ZNF83, RPL37A, SYT16, SEMA5A, SGMS1, DUSP6, TBCEL, METTL2A, HSPA6, PEA15, C11orf24, TNNC1, PLEKHG5, LURAP1L, TCEA3, TMEM158, TAF7, BICC1, TMEM200C, FBXW8, H1-3, TRHDE, IFI16, HAPLN1, DEXI, ZNF580, C20orf144, WHRN, FAM241B, GZF1, PCDHA3, HSPA2, MED6, CD302, BFSP1, PRSS48, RBM20, SLC46A1, IGFBP3, AMDHD1, TTPAL, CCN2, TEX12, SERF2, LIMA1, ACOT7, GCDH, WDTC1, CRY1, ITGA1, DNM2, PPARG, OXTR, CMTR2, SYVN1, MYEOV, NPAS3, AKAP12, RRP15, HMSD, MCC, PCDHA13, RTKN, CLPB, CLEC2B, NUAK1, TMEM17, CCDC69, USP17L19, H4C2, TET3, UROD, RSAD2, HYKK, CEP126, HSPBP1, IFI44, SLC44A2, NEURL1, NOCT, SERPINE1, MED28, MKKS, GPSM3, SLC38A10, SIRPA, KHDC1, CUL9, MISP3, MGAT5B, VAMP8, SLC2A8, RHEBL1, HSPG2, C1orf105, PEX5, NRF1, BRMS1L, DOK1, HLA-C, GALM, HMGN2, ADNP, SHFL, GABARAPL2, KLHL3, SERPINB5, NDST2, SLC13A3, BCL2L12, VTI1B, RPUSD3, PLS1, PDGFC, PLK1, SLC35C1, SLC16A7, LRMDA, ANKRD9, PDE3A, PREX1, PSTK, CFAP58, SNF8, DNTTIP1, PGM5, TOP1MT, SLC26A6, G0S2, ABCA3, PCDHAC2, FBXO32, LRWD1, BMPR1B, HDAC7, H3C7, METAP2, SOX12, LOC391322, SERPINB7, EIF5A2, PLD6, NXPE2, ENGASE, LOXL1, LAMB2, APOM, PAK6, RSAD1, MYBL2, RASGRP3, ACSS1, HNF4G, GATAD2A, BRF1, FAM110C, CHSY3, MZT2B, SPRING1, ATXN7L3, TSPAN12, PEX11A, CAMK1D, IFI30, SLC16A9, SIAE, SP110, NRP1, MRGPRX4, FGGY, ARHGAP12, OXR1, TNNC2, PLEKHO2, SEMA6D, AGBL2, PPP1R11, MCM9, ANTXR2, FMNL3, SIN3B, ACCS, SNORC, H2AJ, ANO1, NSUN7, S100A2, SRF, CYRIB
